Source: Rummagene, which extracts columns of genes from supplementary tables. Genes are given as human symbols even where the study used another organism, and not in the table's order.

Genes (6): CDX2, KRT7, MLH1, MSH2, MSH6, PMS2
Column: main.nxml-Table_4-Unnamed_0

Paper: PMC11749991
